Paper: PMC8600133
Source: Rummagene, which extracts columns of genes from supplementary tables. Genes are given as human symbols even where the study used another organism, and not in the table's order.

Column: DataSheet_1.docx-1-Unnamed_0; DataSheet_1.docx-2-Unnamed_0
Caption: three panels thus not all the genes were analyzed in all the samples ( **Supplemental Table S1**)  Click here for additional data file
Genes (28): ERBB2, RUNX1, CDH1, ALK, AKT2, ERBB3, EGFR, JAK1, GATA3, TP53, FGFR1, BRAF, FBXW7, KIT, PTEN, KMT2C, KMT2D, APC, AKT1, CDKN2A, ABL1, NOTCH1, MAP3K1, PIK3R1, SETD2, PIK3CA, RNF43, ESR1
